Paper: PMC3492272
Gene lists read by software from the paper's tables and supplementary files (Rummagene). Names were converted to human gene symbols, whatever the organism studied; row order is not kept.

Column: pone.0049248.s018.docx-0-Gene_ID
Caption: **Table S9**  Involvement of 16 detected mid-gestation marker genes in adult complex traits and diseases. (DOCX)  Click here for additional data file
Genes (12): LYPD6 STC1 CCNG2 ZFP36L1 NEDD9 NR3C1 BMP5 FST CDH11 ITGBL1 NRCAM SLC16A10

Column: pone.0049248.s014.xls-downregulated_genes-common_genes
Caption: **Table S5**  Functional enrichment analysis of up-regulated and down-regulated placental genes identified using group-based analysis (empirical Bayes moderated t-test) comparing early and mid-gestation discovery samples. Gene Ontology terms and pathways with statistically significant over-representation (FDR p<0.05, hypergrometric test) were retrieved from g:Profiler, separately for genes with induced and inhibited expression patterns. BP, biological process; CC, cellular component; MF, molecular function; ke, KEGG pathway; re, Reactome pathway.(XLS)  Click here for additional data file
Genes (5): CHI3L1 FBP1 IMPA2 POLR3H GGPS1

Column: pone.0049248.s017.docx-0-Unnamed_0
Caption: **Table S8**  The identified mid-gestation marker genes showing no statistically significant difference in gene expression between the term placental samples from normal pregnancies and the pregnancy complications in the REPROMETA sample collection. (DOCX)  Click here for additional data file
Genes (9): NEDD9 ZFP36L1 NR3C1 SLC16A10 ITGBL1 NRCAM FST BMP5 PLAGL1

Column: pone.0049248.s012.docx-0-Gene_ID
Caption: **Table S3**  Biological processes obtained from Gene Ontology Annotation Database ( www.ebi.ac.uk/GOA/ ) for genes exhibiting significantly increased or decreased placental expression in the progress of pregnancy from 5th to 18th of gestational week (ANOVA, FDR P <0.1) and selected for RT-qPCR confirmation. (DOCX)  Click here for additional data file
Genes (22): PUM1 ZFP36L1 BMP5 NR3C1 GATM GGPS1 BCKDK VMA22 STC1 ITGBL1 CDH11 NRCAM BACH1 RSF1 LYPD6 CCNG2 NEDD9 SLC35F6 FST SLC16A10 PLAGL1 SNX18

Column: pone.0049248.s016.docx-0-Early-_vs_mid-pregnancy
Caption: **Table S7**  TaqMan RTqPCR analysis of genes selected from placenta transcriptome micorarray anaysis. (DOCX)  Click here for additional data file
Genes (19): ZFP36L1 BCKDK BMP5 SNX18 ITGBL1 FST NRCAM PUM1 NR3C1 VMA22 BACH1 NEDD9 LYPD6 STC1 GGPS1 CDH11 CCNG2 SLC16A10 RSF1

Column: pone.0049248.s013.docx-0-Gene_symbol
Caption: Figure S3, **Table S4**  Differentially expressed placental genes on Affymetrix® GeneChip detected by group-based microchip analysis comparing the first ( n = 6; gestational days 38, 55, 2×56, 81, 91) and the second ( n = 4; gestational days 120, 121, 126, 132) trimester discovery samples. (DOCX)  Click here for additional data file
Genes (212): ZNF608 PRKAR1A PDCD5 CAVIN2 PTPN7 F3 ATP8B4 ITGBL1 SETD2 EXOC6 CCL2 HSPA6 FOS CCN1 STOM CASP1 MAP3K1 BAG2 C7 GPR183 EFNB2 ICAM2 SAP30L NAMPT SNAP23 PCDH12 SPTBN1 ANKS1A SLC16A10 TIE1 LURAP1L SAMD5 KMT2E ZNF333 PAPOLG CDH11 PKP1 PREX1 ITPR2 CD47 OXLD1 IRS1 AMOTL2 FST MS4A4A HS3ST3A1 CYTL1 SENP6 RALGPS2 PHC3 TCF4 TAPT1 EED MTARC2 NDNF SMNDC1 UQCC3 HGF PDGFA NFASC HLX CIRBP TRIM16 GBP1 SRGAP2C GLTP YPEL2 JUN SETD5 CREM PLSCR4 PRKG1 SNX13 NUP153 LILRB5 RALGAPA2 POLR3H INMT HEBP2 CDK17 TTYH2 CMKLR1 ZBED1 PIK3CA RAPGEF5 BACH1 CD34 NR2F1 PLAGL2 HOOK3 KAT6A ANGPT1 TNFSF13B RAB3GAP2 RNF111 GGPS1 FAM241A SORBS2 IMPA2 RESF1 SOX7 LHFPL6 SNX18 CEP44 MORC3 CCL13 INTS6L UBR2 CD28 CADM3 NFIB FCGR2A TRIB1 GLS GATM KDR GADD45B PRLR CHI3L1 VEZF1 KANK3 PARM1 LYPD6 DYRK2 SMAD1 PPIL4 AFF4 FAM53B ECM1 TJP1 FERRY3 ELF2 TPPP UBE2D3 ELAVL1 WASHC4 SETBP1 IQGAP2 PHF10 MAF1 SNRK WRNIP1 CYSLTR2 IRF2BP2 SLC35F6 TMEM41A PDPN DPYSL3 IFIT2 GNA13 HEY1 ADORA3 PHLDA1 PCDH18 MAGEA10 PDE3B SPRY1 MINPP1 NEDD9 FBP1 NALCN PECAM1 MEF2C NR3C1 TCIM CDH5 AKT3 MTUS1 TM2D1 MALSU1 MCTP2 ERG NRCAM PELI1 SCAF4 DUSP1 IFIT3 HBEGF YTHDC1 PDLIM3 AP1S2 PDLIM5 PAEP SLC9A9 CDS2 HNRNPLL TACC1 ZFP36L1 HSD17B2 PTK2 PDE3A BST2 ATF7IP MAEL ANKRD50 SELENOP PPP1R12B CXCL2 JUNB APAF1 CREB1 OTUB2 ARHGAP5 RCAN1 TLR8 GUCY1B1 STK32B TMF1 LEPROTL1 CPNE8 CHMP4C LRP6

Column: pone.0049248.s011.docx-0-Gene_symbol
Caption: **Table S2**  Differentially expressed placental genes on Affymetrix® GeneChip. 154 genes (180 probe sets) detected on Affymetrix® GeneChip exhibiting significant (ANOVA, FDR-corrected P-value<0.05) or suggestive (P-value<0.1) increased or decreased placental expression in the progress of pregnancy from 5th to 18th of gestational week. Fold change in gene expression level as estimated between weeks 5 and 18 of gestational age. For the genes selected for further experiments TaqMan probe sets used in RT-qPCR experiments are provided.(DOCX)  Click here for additional data file
Genes (136): LIPT1 CDK17 HDLBP MTUS1 MAML2 CMTM4 ANKRD50 ABCA1 SORBS2 NR3C1 INMT IRS1 FST TBX5 DRAM2 SRPRB TSHZ1 NFASC NDUFB11 LILRB5 PDE3B ATP12A YTHDC1 CLPX HSD17B2 EXOSC4 CRCP PECAM1 BOD1L1 AMOTL2 CDH11 PKP1 FYB1 STC1 PIK3AP1 KDR LYPD6 VMA22 HUNK SLC15A3 PPM1D KCNJ2 GLRX3 MAF1 CADM3 RRAD ATP8B4 GFUS DNAJC16 NRCAM RNF111 SLC25A15 LRCH2 CD36 CLDN10 FOXO3 TMEM41A SNAP23 INSIG1 TRIM16 N4BP1 POLR3H FKBP11 GGPS1 CYTL1 MAGEA10 ITGBL1 PAEP PDGFB SESN1 SLC16A10 IQGAP2 SRGAP2C C7 PREX1 POLR3C MSTO1 RSF1 ECM1 CCNG2 SNX18 BAG1 CMKLR1 PDLIM5 PLAGL1 HS3ST3A1 SLC35B2 BCL7C BCKDK NCF2 MORC3 PRLR NINJ1 BCKDHA ARID2 LYVE1 SPRYD4 NUP153 PUM1 SETD2 COLEC11 TTYH2 STUB1 AP3M2 NEDD9 PDGFC BACH1 FBXO8 PHF3 SERP1 GGA2 FCHSD2 PDCD5 TAF10 PLSCR4 IRF2BP2 MLXIP ANKS1A MCCC2 BST2 BMP5 ENPP2 NRP2 GATM CEP70 MS4A4A ZFP36L1 POLR2I EED TMEM154 UROS TTC9 NALCN TNKS HSPA6 NF2
